Paper: PMC11872411
Source: Rummagene, which extracts columns of genes from supplementary tables. Genes are given as human symbols even where the study used another organism, and not in the table's order.

Column: mmc2.xlsx-Table_S8-Table_S8_20-marker_panel_for_B_cell
Genes (16): PTPRC SLAMF7 SDC1 CD19 CD86 CD70 TNFRSF13C MME CD38 CD27 FCER2 CD24 TNFRSF17 CD80 CD5 CR2
